Paper: PMC6329521
Source: Rummagene, which extracts columns of genes from supplementary tables. Genes are given as human symbols even where the study used another organism, and not in the table's order.

Column: pgen.1007849.s007.xlsx-Figure_1abcd_data-Overlapping_gene
Caption: Numerical data underlying graphs.(XLSX)  Click here for additional data file
Genes (988): KCNH5, KCND3, DIO2, ANO3, GABRA6, SLC30A8, RORA, ATP13A5, HBG2, SLC7A13, OR2A2, APMAP, ILDR2, MNDA, CHRM3, JMJD8, CNGB3, LRMDA, RPS18, C6, CSTPP1, SYNDIG1, TNR, CALCR, GSTA2, SYNJ1, PROKR2, ABTB3, GABRG1, CCDC77, EIF3L, GRM8, SEL1L2, ANXA10, MYH1, ZBBX, PCLO, PLCH1, EYA1, B3GALT5, UPP2, GRIN2A, ANKRD22, SLC8A3, CALCOCO1, SERPINB11, DSC2, IFRD1, NLRP13, GLYAT, MCRS1, EIF3H, PTGFR, ANO4, HCRTR2, VEGFC, C4orf51, CORIN, PDCD2, SNAP91, BAD, SYT1, CEP164, DAB1, ZNF44, CDH20, SDK1, MAP1S, SGCZ, EMB, MMACHC, COL14A1, PTPRO, SZT2, CSMD3, SH3RF2, NKAIN2, SPRTN, CTNND2, SLCO5A1, SI, MYRIP, THRB, SH3GL3, ABHD8, SULT6B1, GLYATL1, DSG1, RAB11B, GALNT17, ASAH2, GCSAML, GALNT14, CCDC51, JRKL, BMERB1, GZMA, TMEM132C, NRXN3, GPR149, FPR1, SAMD3, SWI5, KCNIP1, PDE10A, DPP6, UNC80, FCRL5, TMEM200A, CACNA2D1, TRIM23, PCDHGA2, COMMD4, PSME3IP1, EXO1, NMUR2, ZNF880, GRM3, RPS27, PRODH2, AOC1, ZNF774, C8orf34, SETD6, SYT9, TAF1C, TTC29, MIA3, DOK5, CAPSL, PTPRB, OR2L13, RIDA, SEMA3E, BRINP2, CCDC9, KNSTRN, DCC, JAK3, TECRL, NEK1, ADAM28, CIC, ADGRL4, ZNF727, SLCO1C1, EDIL3, RPL15, SLIT3, RECQL, PLCL2, STON2, CDC37, ASZ1, MOSPD3, TP63, SF3B1, CHCHD2, MROH2B, CRB1, ADAMTS20, G2E3, UGT2B4, EIF2B1, IMPG2, CYTIP, CSN1S1, CHMP3, IGSF21, SCYL2, VSTM4, TSHZ2, MUC19, HNRNPUL1, MYRFL, KCTD8, SKAP1, GPR139, SPOCK3, DNAH5, AKR1B15, PTPRC, LRFN2, IKZF1, GHR, CCDC141, PAK5, TC2N, CARS1, ANAPC11, RPS14, SLC36A1, LIPI, ROS1, UGT2A1, CNTNAP2, DHX16, SIGLEC5, ATP6V0D2, SLC5A7, VSNL1, PRDM6, HGF, HS3ST2, LTN1, CYP4F2, NREP, NSUN6, OR8G1, FAM135B, OTOA, TSSC4, SLC9C1, ADAM19, ROR2, RNGTT, ST6GALNAC3, TTLL6, RPL6, ERC2, RGS6, KCNMB2, CDH18, TTC21B, GREM2, CDH8, UBR7, DCDC2C, CNGA3, RIMS1, MMAA, CD2BP2, RAPGEF5, DPYS, ZNF676, PSG11, PCDH17, ISX, CLEC19A, PES1, P3H2, TOX2, C8B, ASTN2, TMEM258, GRXCR1, FSTL5, EVI5, OR1B1, BEND4, MECOM, VWC2L, CCDC172, SLC35F3, EGFLAM, RPS6KA2, LGALS13, CAGE1, PPDPFL, PRLR, CASR, AP2B1, CDK2AP2, ACSS2, GPM6A, PTGER3, PCSK5, CRISP2, CNTN6, ZNF444, GADL1, DCAF6, ST18, SNTG2, ADAMTS18, STAC, TBC1D8, DSC3, MAP2K1, TRIM64C, TAX1BP1, FTSJ3, PTPRK, IFT70A, SLC40A1, DLGAP5, EBF2, RCN1, DBR1, TENM4, ANKFN1, RPL8, NPC2, TTC7B, ELAPOR2, HIBADH, SCN9A, LDAH, SIGLEC12, SEZ6L, POU2AF1, PLCXD3, ASTN1, ADAM29, MYO3A, INPP4A, KCNB2, HECW2, IL7, NXPE1, SERPINB10, PITPNB, CDH6, HRG, TEDC2, BCL2L12, DERL1, ARHGAP15, TREML4, RIMBP2, ITGBL1, ERBB4, GLYCTK, HYAL4, MARK4, KLHL28, CBLN2, DPP10, TNFRSF10C, USP36, UGT3A1, LDHA, SUSD4, SORCS3, RTEL1, CCBE1, TRHR, KCNJ15, STXBP5L, PRELID2, ZMAT4, SPRR2B, TLE2, EMCN, HS3ST4, PPP1R3A, ADCY8, ARHGAP22, LONP1, UBAP2L, NEBL, CCDC59, WDR59, UQCC4, CCDC73, C9, CATSPERB, SPACA7, PPP3R1, FMN2, GABRA2, SHC3, POTEJ, ASIC2, CD86, MYL12A, CA3, LRRC3B, KRT20, DEFB119, SLC9C2, TAFA2, DOCK3, CDC37L1, NELL1, MUC16, IKZF2, MLIP, SLC26A7, SIGLEC6, NTMT2, ACSM2B, NYAP2, MAN1A1, CDKL3, ATP8B4, PTPRD, ENPEP, SLC22A24, NT5C1B, CYRIA, PDE1C, PASD1, HCK, NDST4, NLRP5, KDR, KCNT2, CLVS1, CGGBP1, NTM, WFDC8, ZFP14, FREM3, CACNG3, CLVS2, ZBTB7C, IL33R, SPATA16, CAST, IL36B, RNF152, CWH43, ASXL3, ALKAL1, GUCY1A2, EPS8, MARCO, NKAIN3, FGF5, USPL1, ANKS1B, KSR2, BRINP1, MYO16, PRKG2, RTN1, GPC5, CNBD1, SDR16C5, GABRB3, ZNF626, CPT2, RAB27B, PKIA, ZNF479, RGSL1, SLC4A10, THSD7B, ZNF98, ZNF208, MPV17, PLCB1, C1orf87, TRDN, TBCA, PCED1B, DGKB, PPFIA2, MAGI1, TACR3, PNPLA1, NOL10, ZNF385B, PARP8, CA10, CYYR1, CFHR2, SORL1, CD96, TSPAN2, HCN1, TLL1, KCNAB1, CLSTN2, TGIF2-RAB5IF, ROBO1, FSHR, TMEM273, KCND2, SPAG17, RBFOX1, RIT2, ESRRG, MAPK4, NDUFB9, ST6GAL2, EYS, STON1-GTF2A1L, ZNF343, SERPINB7, CYP2C19, MRPS21, PCP4, FAM184B, GAL3ST2, CSTF1, GLYATL3, CRELD2, TBPL1, MOCS3, MTNR1A, SH2D6, LRRTM4, ATP6V0A4, XIRP2, HHLA2, SRRM4, ZEB1, XKR3, SLC22A9, DEFA4, PRDM11, PCBD2, DPYD, NRXN1, STAB2, CNTN5, NWD2, SLC9A2, ODAD2, U2AF1L4, ADAMTS6, CYP2C18, CUL3, TCF4, HMGCLL1, ERP44, SUSD1, MRPS33, PIEZO2, ANKMY1, PSMD8, CNTNAP4, EPHA6, PXDNL, CTNNA2, DGKI, GALNT9, DSCAM, SLC35F4, MCHR2, GULP1, ABHD11, MLF2, FHIT, FUT9, LIN7A, ZNF460, MTUS2, LMX1A, RALGAPA2, ROBO2, GLRA3, ABCB1, TNN, UBE2L3, ZNF679, SIRPD, RPL37, ERGIC3, PAH, GPATCH1, TAFA1, GIMAP1, SELE, ME1, ADAM2, CRISP3, RGS7BP, CARD11, RRP12, FOXP1, PTPRT, SYNPO2, LSAMP, IL18R1, SLC12A8, BTNL8, STPG2, MMP26, VAT1L, TRPC4, FRG1, EXOC7, KCTD16, TRIM48, ERBB2, MGAT4C, PPP1R1C, UGT3A2, MYT1L, KIAA1217, MRPS22, DCDC1, PKHD1L1, KIRREL3, ACSS3, ZCWPW2, NETO1, HECW1, FZD6, NOL4, RFX6, RAC1, IGSF11, FGF12, ASB15, PPP2R2C, TUNAR, ANO5, MUC17, SCN7A, HNF4G, ATP13A4, CYP4F22, NPSR1, IDH1, PARK7, OR52A1, KRTAP19-4, SLC16A14, SLC14A2, STARD6, CANX, WDR87, FUZ, MTRF1, PGR, ZFPM2, KCNJ12, OR8H2, MORC1, CPAMD8, PRMT1, MYH2, CIZ1, KCNN2, CPA6, CFAP299, MBL2, SLCO1A2, IVL, TMPRSS11B, SMTN, C12orf56, NMD3, KIR3DL1, MC2R, HTR4, PCDH15, INTS1, LRTM1, DHODH, LYLDT1, RPL34, DLC1, OXR1, SNX24, SHISA9, CHD2, SCUBE1, SLC8A1, CACNA2D3, ETF1, RUNDC3B, OPRK1, GOSR2, RGS7, TMEM260, ELAVL4, INTS14, NRAS, CAMK4, MPP7, SACK1B, OR4M2, MTMR7, PLXDC2, USH2A, TRIM58, ATP2B2, THEMIS, ARHGAP44, DENND2A, FICD, RIC3, LIMCH1, PCDHA6, COX7B2, LRWD1, ALDH1A2, SLC39A10, FPR3, CSMD1, TRAIP, SMR3B, SPHKAP, MSR1, DBX2, SPTLC3, UNC13A, UNC5D, GALNT8, PARM1, GJA9, SHISA6, NEGR1, MKX, NUF2, SLC25A46, XKR4, CCDC61, AGR2, SPINK13, ASPSCR1, SCUBE3, TBX18, HTR5A, ARHGAP29, OR4N2, PTPRN2, CADM2, PER2, CDHR2, FNDC1, MAEA, PLXNA2, ZC3H10, EARS2, SCN1A, NCKAP5, FHL5, ARHGEF4, FRMPD2, SLFN12L, TTN, FMO2, DPM2, CHIT1, SLC27A6, PSMD11, YME1L1, SYNE1, SNTG1, IQCJ, TBC1D16, CERKL, GNGT1, MYL1, NXPH1, VWC2, COLEC10, PREX2, ANGPT1, TRIM5, DSG4, ARL15, TBC1D22A, AKR1C4, CDH12, ZNF717, ERLIN2, CDH10, TRAT1, C7, SYT16, RPL36AL, SLC44A5, ZWILCH, RYK, XDH, NPHS1, ERICH3, DRC11, EYA4, NOVA1, LPIN2, WHR1, CFHR5, MGAM, ABCA8, SCN11A, WDR49, RBM47, MRPL53, KCNK10, RBM22, DPCD, EPHA7, ZNF536, SDHD, PRKAR1B, ABI3BP, SLC13A1, NPFFR2, GAS2, ENTREP2, GUCA1C, SNCAIP, NPAP1, GFRAL, ADGRL2, KIAA0319, SLC17A6, NR1H4, PSG9, ERG, MIEN1, APOBEC1, MED31, C19orf25, MALRD1, NALF1, RASGRF2, ATP8A1, LRRC31, MYO18B, GPC6, TRPC7, SLC22A10, HYDIN, LIN28B, DNER, NFKBIE, GLRB, HAUS6, TAS2R1, MCTP1, PSG8, IREB2, SKAP2, PRKAA2, ADAM22, CSNK1E, CYP2C9, DMBT1, RXFP1, GPR158, GPR39, SMPD3, ACSM3, KCNS3, TACR1, ZNF99, CYP7B1, CLDN14, COPS5, ANK3, SCHIP1, DNAH12, TMC5, IQUB, GRID2, SLC38A1, IQCJ-SCHIP1, CCDC68, DCAF7, COX10, KEL, RPL36, RRM1, KCNK1, PLCZ1, TFPI, ADAMTS12, ADGRE1, LPAR1, ESM1, PAPPA2, EIF3B, KCNK9, COMMD8, AMN1, BBIP1, SUCO, SVIL, KCNH7, IMPG1, ZCWPW1, BRAF, ULK4, C8A, ZNF385D, CCDC170, POM121L2, NRG1, ILDR1, IL38, RPS10, AP3B2, PLSCR2, LRRC32, TOPAZ1, KCNIP4, PLXNA4, ANO10, CNGA1, MYCT1, CTNNA3, TPH2, ZNF534, TMEM64, GALNT13, RPH3A, AGBL4, MYH15, SLC24A2, PRKAG1, TAF11, TENM2, OVCH2, CLIC5, UMPS, HBD, SLC10A2, CDKN2A, SPSB3, DOK6, OR4A5, TRPM3, ACSM4, MEPCE, CCDC152, PRIM2, KANK4, C14orf39, CD163L1, PPL, PPFIA3, AHCYL1, ERCC1, CSMD2, SHANK2, LDHB, LGSN, NEUROD4, TTK, CXCL12, AGBL1, TGS1, GCNT1, MALSU1, TBX15, CDH9, NFIC, DNAH14, SLCO6A1, GRIN3A, TAFA4, SAMD12, BRINP3, CCDC33, TPTE, ANAPC1, SLIT2, C12orf60, RIMS2, UGT2B15, TMEM132D, SPAM1, HDAC9, L3MBTL4, PDGFC, ZNF875, LRRC4C, ADD2, ITGA8, SLC24A3, SNRPN, ATP5F1E, UTP20, PDE7B, SYT10, DLEC1, RNF17, DLG2, PCF11, RPS27A, TOMM40, HSBP1, RALYL, MEI4, GABRB2, SGCG, SCAND3, KCNQ3, NWD1, RPL23, MYOCD, CHODL, ELAVL2, FOXP2, DSG2, ANKRD30A, A1CF, MACC1, SLC25A21

Column: pgen.1007849.s004.xlsx-Sheet1-Nearest_TSS_gene
Caption: 86% after excluding the known TERT C228T and C250T promoter mutations (Fig 1b and **S1 Table**)  Recurrent TTCCG-related promoter mutations.291 recurrent promoter mutations (+/- 500 bp from TSS), all mutated in at least 5/221 tumors and flanked by TTCCG elements (+/-10 bp sequence context).(XLSX)  Click here for additional data file
Genes (217): GMCL1, ZNF684, ZFP14, YJU2, GON4L, RPL37, RAB11B, FTH1, ZNF384, CHCHD2, ETFB, DXO, C12orf60, FBXL18, PSMD8, COMMD4, CCDC117, RFC2, ATP13A1, AHSA1, YAE1, CCDC174, TMEM208, SMUG1, GPR137, TAF1C, EIF2B1, ESYT1, DPH3, SCYL2, ANKRD54, TBC1D22A, SDF4, IQGAP1, SYNJ1, ZNF277, SYF2, NOC2L, ERGIC3, SLC30A6, PRIM2, UTP20, RPL29, ING4, RPL34, NAT9, SYMPK, TOR1AIP2, FICD, TPRKB, TMF1, MALSU1, LDAH, ARL14EP, SDE2, RPL23, MCM5, UMPS, TEDC2, GDAP1, ATP5F1E, DDA1, TMEM102, CPT2, ERLIN2, KIF6, PCF11, HAUS6, TRMT10C, POLR2K, RECQL, FAM32A, GATD3, FRG1, RNGTT, CD2BP2, TTF2, ABHD11, MCRS1, DCAF7, MOCS3, MOSPD3, RPS10, ETF1, ZNF324, ITFG2, CSNK2A1, SNRNP200, LTAP1, ZNF691, SECISBP2, ZNF180, ZNF12, ERP44, MYL12A, MIEN1, RALY, GIT2, KIN, IRF3, TIMM8B, TMEM218, ADPRM, MASTL, FAM168A, JRKL, CENPH, CCDC61, ZNF165, SZT2, FEN1, SHLD3, MTF1, CSPP1, GOSR2, RPS3A, PPIL4, RTEL1, RPL8, PEF1, GOLGA2, HDGFL2, RAB5IF, TYW1, NSUN5, HSBP1, RPS27, CDC20, NSUN6, RBM22, POLDIP3, CACTIN, MRPS33, MRPS31, MRPS21, CDC37L1, NUBP2, PRPF8, ARV1, RPL13A, ACAA1, AMN1, BCLAF1, SPOUT1, PRKAG1, ZNF331, PSMC3, MAP1S, FUBP3, TCEANC2, RPS19, MYL11, CEP20, LRWD1, COX10, MTRF1, ZNF774, COG6, LYSMD4, BPGM, UVSSA, CDK2AP2, SETD6, ZCCHC7, DIAPH3, RABEPK, MED31, KDM5A, RPL18A, CARS1, ZNF880, PTPN1, POLL, PDCD11, NAA35, TMEM232, NFKBIE, CSTF1, LONP1, LTN1, DIXDC1, PDCD2, TYW1B, ABRAXAS2, EXOC8, SYNJ2BP, JMJD8, U2AF1L4, DHX16, ALYREF, ASXL2, PSMC6, COQ10B, APMAP, DERL1, G2E3, CHMP2A, RPS14, ULK4, RNF185, RPSA, SERBP1, DBR1, TMEM143, RIC8A, GPATCH1, PSMD11, WDR82, C19orf25, PARK7, CSTPP1, SASS6, DHODH, NDUFB9, DNLZ, HINFP, KHDC4

Column: pgen.1007849.s004.xlsx-Sheet1-Overlapping_gene
Genes (110): FRG1, ERP44, WHR1, LRWD1, PSMD8, ANAPC11, TEDC2, CARS1, ABHD8, RPL37, APMAP, C12orf60, RPL23, HAUS6, SLC25A46, DCAF7, ATP5F1E, CCDC61, PRKAG1, MIEN1, MCRS1, COX10, MED31, U2AF1L4, ZNF774, EIF2B1, ULK4, LTN1, MTRF1, DERL1, ZNF880, COPS5, CD2BP2, YME1L1, DHODH, CCDC77, ETF1, NFKBIE, MAP1S, RPS10, MOSPD3, GOSR2, MALSU1, DBR1, CGGBP1, LDAH, BAD, CDK2AP2, RNGTT, TGIF2-RAB5IF, SETD6, ZC3H10, C19orf25, BCL2L12, MOCS3, RPL8, SPRTN, GPATCH1, RTEL1, RPS27, ZFP14, DHX16, PDCD2, COMMD4, CDC37L1, GLYCTK, MYL12A, NSUN6, ERLIN2, CSTPP1, TAF1C, PCF11, UBAP2L, CEP164, RPL34, RPS14, MRPS33, TAX1BP1, CHCHD2, ERGIC3, SZT2, PSMD11, RBM22, DPCD, SULT6B1, LONP1, ABHD11, SDHD, RECQL, HSBP1, JRKL, PARK7, SYNJ1, SPSB3, MRPS21, SWI5, FICD, TBC1D22A, TRIM23, TMEM258, AMN1, PPP3R1, EIF3L, CSTF1, G2E3, NDUFB9, UMPS, RAB11B, JMJD8, CPT2
